Source: Rummagene, which extracts columns of genes from supplementary tables. Genes are given as human symbols even where the study used another organism, and not in the table's order.

Genes (75): ADGRE2, AGR2, ALLC, ANKRD1, AOX1, APOBEC3B, AQP3, ASS1, AXL, BCAT1, BLNK, BST2, C1R, CALML3, CCN2, CCND2, CEACAM1, CEBPA, COL5A2, COL8A2, CTSB, CTSK, CXCL5, CXCL8, CYP1B1, DNAJB4, EVC, FADS2, FARP1, FGFR3, FKBP11, FYN, GBP1, HBEGF, HMGN5, HOXA11, IL1A, ITGBL1, JAG1, KRT17, KRT6B, KRT8, MAGEA3, MSMO1, MT1E, MYLK, NAV3, NRGN, NXT2, OAS1, P3H2, PDAP1, PFN2, PGBD5, PLAU, PTGES, PTGS2, PTX3, RNF41, S100A14, S100A8, SCG5, SEMA3C, SNCA, SPARC, TFPI2, TNFAIP3, TPM1, TPST1, TSPAN4, TXNIP, UROD, VIM, ZIC1, ZNF185
Column: 94-6603135a.nxml--Unnamed_1
Caption: fell into diverse functional categories potentially affecting extracellular and intracellular signalling, proliferation and adhesion (**Table 1**)  Gene expression profile using Affymetrix arrays of genes differentially expressed in MET1 and MET4 vs PM1cell line and MET1 vs MET4CommonCTSBAQP3NXT2CEBPAHOXA11NSBP1FKBP11AOX1NRGNDTRPDAP1FYNBST2EMR2SGNE1TXNIPTPM1ZIC1JAG1EVCPLAUC1RCTGFTPST1BLNKS100A8PTX3CEACAM1SEMA3CGBP1ANKRD1PTGS2TFPI2CXCL5CCND2IL1ABCAT1COL5A2IL8MYLKOAS1URODSC4MOLFADS2LEPREL1DNAJB4TM4SF7ASSPFN2KRT8KRT6BITGBL1COL8A2VIMKRT17TNFAIP3SNCAAXLFGFR3CYP1B1SPARCZNF185FARP1NAV3CALML3MT1ES100A14FLJ11767CTSKKIAA0992RNF41APOBEC3BAGR2PTGESKRTHB1MAGEA3—PGBD5ALLCC21orf96LOC51063

Paper: PMC2361292
